Paper: PMC12500167
Gene lists read by software from the paper's tables and supplementary files (Rummagene). Names were converted to human gene symbols, whatever the organism studied; row order is not kept.

Column: pcbi.1013525.s001.tsv--gene
Genes (240): AADAC, ACP3, ACP5, ACSL1, ACTA2, ACVRL1, ADAMTS12, ADAMTS4, ADAMTSL2, ADCY2, ADCY3, ADCYAP1, AEBP1, AHNAK, AK4, ALDH1A3, ANGPT2, APCS, APOBEC2, AQP1, AREG, ARHGDIB, ASB9, ATOX1, ATP4A, BAIAP3, BASP1, BGN, BST2, C11orf96, CALY, CAV1, CD14, CD248, CD68, CD74, CD93, CDKN1C, CDKN2A, CELA2A, CELA2B, CELA3A, CELA3B, CFTR, CHST8, CIROZ, CLDN5, CLPS, CLU, COL15A1, COL1A1, COL4A1, COL5A1, COL5A2, COL5A3, COL6A1, COL6A2, COL6A3, COXFA4L2, CPA1, CRISPLD2, CRLF1, CRP, CRYAB, CRYBA2, CSRP2, CTRB1, CTRC, CTRL, CTSB, CTSD, CUZD1, CXCL5, CXCR4, CYGB, DAG1, DCN, DHRS2, DLK1, DUSP6, ECEL1, EDNRA, EMILIN1, ESAM, ESM1, F10, FABP5, FEV, FGB, FGF14, FGF19, FLT1, FMOD, FN1, FXYD5, GAP43, GC, GCG, GHRL, GJA4, GJD2, GPC1, GPR4, GREM1, HADH, HAMP, HBEGF, HES1, HES4, HEYL, HHEX, HOXB2, HS3ST3B1, IAPP, ID1, ID2, ID4, IFITM1, IGF2, IGFBP4, IGFBP5, IL20RA, IL24, IL4R, IL6, INPP5F, INS, IRX2, JPH3, KCNE4, KDR, KLF9, KLK1, KRT23, LAMA4, LAMC3, LEPR, LGALS3, LGALS4, LMO4, LOXL4, LYZ, MAFA, MCHR1, MEDAG, MICAL2, MMP1, MMP7, MRC1, MUC13, NDRG2, NEFM, NES, NID1, NINJ1, NNMT, NOTCH3, NPAS4, NPTX2, NRP2, NSMCE1, OGFRL1, OPRD1, PAPPA, PASK, PAX6, PCK1, PCP4, PCSK2, PDLIM4, PECAM1, PEG10, PI3, PIGR, PLA2G1B, PLVAP, PNLIPRP1, PODXL, PODXL2, PRRX1, PRSS1, PRSS22, PRSS3, PTP4A3, RARRES1, RASA3, RBM38, RBP4, RCAN1, REG3G, RGCC, RGS16, RGS2, RGS4, ROBO4, RSAD2, S100A14, S1PR1, SAMHD1, SDC1, SEC11C, SEMA3F, SEMA7A, SERPINA1, SERPINA5, SEZ6L, SFRP5, SIRPA, SIX3, SLC16A3, SLC17A6, SLC2A14, SLC45A3, SMIM3, SMOC1, SNAI2, SNCB, SOX18, SOX9, SST, SSTR1, STING1, STMN2, SYCN, SYT16, TFF3, TGFA, TGFB3, THBS2, THY1, TIE1, TINAGL1, TM4SF4, TRNP1, TTR, TUBB2A, VCAM1, VWF, ZEB2, ZNF385D

Column: pcbi.1013525.s002.xls-test_Stats_analysis_pvalues-gene_a; pcbi.1013525.s002.xls-MOE-FB_Stats_analysis_pvalues-gene_a; pcbi.1013525.s002.xls-MAF-FB_Stats_analysis_pvalues-gene_a; pcbi.1013525.s002.xls-TVAE_Stats_analysis_pvalues-gene_a; pcbi.1013525.s002.xls-CTGAN_Stats_analysis_pvalues-gene_a; and 7 more
Genes (53): APLP2, AREG, CADM1, CDH1, COL15A1, COL18A1, COL1A1, COL1A2, COL27A1, COL3A1, COL4A1, COL5A1, COL5A2, COL5A3, COL6A1, COL6A2, COL6A3, CXCL12, DLK1, EDN1, EDN3, EFNA1, EFNB1, EFNB3, ESAM, FGF2, FN1, GAS6, GCG, GJA1, HBEGF, JAG1, LAMC1, LCN2, MPZL1, PDGFB, PGF, PLAU, SEMA3F, SEMA4C, SEMA7A, SST, TGFA, TGFB1, TGFB3, THBS1, TNC, TNFSF10, TNFSF12, VEGFA, VEGFB, WNT4, WNT5A

Column: pcbi.1013525.s002.xls-test_Stats_analysis_pvalues-gene_b; pcbi.1013525.s002.xls-MOE-FB_Stats_analysis_pvalues-gene_b; pcbi.1013525.s002.xls-MAF-FB_Stats_analysis_pvalues-gene_b; pcbi.1013525.s002.xls-TVAE_Stats_analysis_pvalues-gene_b; pcbi.1013525.s002.xls-CTGAN_Stats_analysis_pvalues-gene_b; and 7 more
Genes (36): CADM1, CXCR4, EDNRA, EDNRB, EGFR, EPHA2, EPHB2, ESAM, FGFR1, FLT1, GCGR, GJA1, GRIA3, KDR, MPZL1, NOTCH1, NOTCH2, NOTCH3, NRP1, NRP2, OPRD1, PDGFRB, PIGR, PLAUR, PLXNB2, RORC, SFRP2, SFRP5, SLC22A17, SSTR1, SSTR2, SSTR3, TGFBR3, TNFRSF10B, TNFRSF12A, TYRO3
